Paper: PMC10243915 (part 12 of 17)
Source: Rummagene, which extracts columns of genes from supplementary tables. Genes are given as human symbols even where the study used another organism, and not in the table's order.

Column: uxad037_suppl_supplementary_table_s1a.pdf-143-BTBD3
Caption: the pSS group compared with the control group, which are shown in Fig. 1A, **Supplementary Table S1**  Click here for additional data file
Genes (25): LRRK1, DNAJA3, WWP1, MFSD6L, PLPP2, OGFOD1, ULBP2, SMC4, CACNA1H, ATP9A, RGL4, PDCD1LG2, VAC14, PCDHA1, CHD3, DDX49, ADIG, SYT3, FOXK1, PROK2, CCDC181, TMEM35A, PHB2, CRIM1, MFSD2A

Column: uxad037_suppl_supplementary_table_s1a.pdf-144-P76
Caption: the pSS group compared with the control group, which are shown in Fig. 1A, **Supplementary Table S1**  Click here for additional data file
Genes (26): LIMS1, KNDC1, CPSF4, USP49, OR1A2, KAT6B, OGA, LARS2, TPMT, TCN1, KCNU1, STARD5, CDK5R1, VTI1A, TANK, CAMKK2, MAB21L4, THAP11, TRAM1L1, PBXIP1, NGB, LIPN, R3HCC1, GNPNAT1, ZDHHC20, LEP

Column: uxad037_suppl_supplementary_table_s1a.pdf-145-GFOD1
Caption: the pSS group compared with the control group, which are shown in Fig. 1A, **Supplementary Table S1**  Click here for additional data file
Genes (21): ZNF696, PLS1, SRP72, HERC1, NRM, RAB10, UBASH3A, MIDEAS, GYG2, PAFAH1B3, ELOF1, FGD4, SNRNP40, ARMC1, CES4A, UBFD1, METAP2, GAGE12F, SPEF2, RSRC2, HSD17B8

Column: uxad037_suppl_supplementary_table_s1a.pdf-146-C11orf1
Caption: the pSS group compared with the control group, which are shown in Fig. 1A, **Supplementary Table S1**  Click here for additional data file
Genes (27): SIVA1, GPHB5, SH3BGRL2, CSNK1D, ELOA2, ARHGAP15, PPIB, TCAIM, MAGEB1, NFKB1, C2orf15, SBDS, SLCO1C1, PPP1R12B, ADAMTSL4, TARP, ZDHHC9, FUS, SLC2A1, MEX3C, LINGO3, PARK7, ST8SIA1, ZNF30, COL3A1, ZDHHC18, SH2B2

Column: uxad037_suppl_supplementary_table_s1a.pdf-147-C6orf211
Caption: the pSS group compared with the control group, which are shown in Fig. 1A, **Supplementary Table S1**  Click here for additional data file
Genes (29): FBLN5, ZNF548, MATN2, SLC35H1, NKAPD1, KLHL35, IGFL3, GNL3, SERPINB9, PHC3, RFPL3, PDCD1, SLC39A11, ATF6, TNN, FNDC3A, CCR5, CDKN3, PTMA, ZBED3, VWA5A, COQ10B, CITED2, INPP1, TAB1, LRP1B, HPS5, CCN2, NGLY1

Column: uxad037_suppl_supplementary_table_s1a.pdf-148-CASP3
Caption: the pSS group compared with the control group, which are shown in Fig. 1A, **Supplementary Table S1**  Click here for additional data file
Genes (24): MIGA1, RFLNA, PBX3, PPM1H, USP14, LRRC17, TM4SF5, TMEM39B, MEF2A, SMIM21, SAP18, ELF2, TTC5, SLC47A2, IDH3B, MCRS1, CRB3, TLE4, EMX2, PRPF3, FUT3, CYP4F2, PSG11, CLEC1A

Column: uxad037_suppl_supplementary_table_s1a.pdf-149-STARD3
Caption: the pSS group compared with the control group, which are shown in Fig. 1A, **Supplementary Table S1**  Click here for additional data file
Genes (27): MYB, MBTD1, ITGA11, IFNA5, FRA10AC1, MT4, RHOBTB1, CETN2, TMC5, SLC38A8, GBA2, LLGL2, H2AX, NDUFA1, MIOX, ACTR2, HEBP1, KRTAP12-2, CCBE1, TMUB2, WWC3, STARD3NL, TMEM42, LRRN1, SNW1, MUC21, RETNLB

Column: uxad037_suppl_supplementary_table_s1a.pdf-150-LOC654116
Caption: the pSS group compared with the control group, which are shown in Fig. 1A, **Supplementary Table S1**  Click here for additional data file
Genes (25): SLC25A1, ACBD7, STX4, OTUD4, ANKDD1A, CAMSAP2, PRAMEF18, GPT2, GTF2IRD2B, FYTTD1, KDM2B, NEIL3, PPP1R3E, COQ7, FSTL1, SASS6, MUSTN1, BBOF1, MED30, SNX14, ZNF132, CSTB, METRN, FIS1, LOC647264

Column: uxad037_suppl_supplementary_table_s1a.pdf-151-GPER
Caption: the pSS group compared with the control group, which are shown in Fig. 1A, **Supplementary Table S1**  Click here for additional data file
Genes (28): FOXN3, GAGE12H, NCAPG2, FLACC1, NAIF1, SLC6A6, DCAF15, ANP32B, MPPE1, HSD17B2, DORIP1, SLC25A12, RETN, NR2C2, TFAP4, OLA1, CLEC12B, P3H3, ZNF438, PSAPL1, PHTF2, LTBP4, TBL1XR1, TOP3B, DPYSL2, COPG1, ARRDC1, BSDC1

Column: uxad037_suppl_supplementary_table_s1a.pdf-152-LOC642032
Caption: the pSS group compared with the control group, which are shown in Fig. 1A, **Supplementary Table S1**  Click here for additional data file
Genes (23): NAA11, CD22, PEDS1, ORMDL3, TINAG, PGLYRP1, ZKSCAN1, SPATC1, CTDP1, TMCO1, RTL10, PSMG3, TAFA3, SLC35A1, SH3PXD2A, AQP9, KIF2A, OR2M4, POLE2, CYP3A4, STK40, MFSD11, UBE2H

Column: uxad037_suppl_supplementary_table_s1a.pdf-153-PMS1
Caption: the pSS group compared with the control group, which are shown in Fig. 1A, **Supplementary Table S1**  Click here for additional data file
Genes (24): PCDH12, NIPAL1, WDR27, HPS1, AP1S2, CCNE2, ELMOD3, RCC1L, SLC5A3, FRG2, DEFB132, CBARP, BCL2L14, SCG3, PUSL1, CSF3, SMG6, WTAP, OXSR1, LGALS13, PDP1, TRAPPC11, POLE, STOM

Column: uxad037_suppl_supplementary_table_s1a.pdf-154-ZBTB43
Caption: the pSS group compared with the control group, which are shown in Fig. 1A, **Supplementary Table S1**  Click here for additional data file
Genes (30): GTSE1, CPNE3, EP300, NTMT2, TMED7, LGMN, SSBP2, ITPKA, GAGE12J, SRGAP1, TBC1D10C, IGF2BP3, CLCN5, LPCAT3, FOXO6, SFMBT1, CCDC9, GTF3C5, ARID2, HCCS, RNF186, NME6, PLXNB3, SIAE, ZNF384, FMNL2, AGR3, ATXN1L, RRP36, PEMT

Column: uxad037_suppl_supplementary_table_s1a.pdf-155-NIPBL
Caption: the pSS group compared with the control group, which are shown in Fig. 1A, **Supplementary Table S1**  Click here for additional data file
Genes (26): PYROXD2, SLC15A2, GPR15LG, C1QTNF1, CLEC12A, PKLR, LRP12, BRSK1, WDR41, TRIOBP, VDAC3, HPGDS, KLHDC10, GNAT2, SNX20, GZF1, APOBEC3F, ZNF75D, PM20D1, SPATC1L, SLC26A5, SMPDL3A, EXOSC8, BANF2, KLHL38, ATP2A2

Column: uxad037_suppl_supplementary_table_s1a.pdf-156-LOC653609
Caption: the pSS group compared with the control group, which are shown in Fig. 1A, **Supplementary Table S1**  Click here for additional data file
Genes (26): CLP1, FOLR2, FARP1, PLXNA4, SASH1, EDEM2, CCDC144A, DCUN1D2, PIGY, APOBEC3C, SLC5A4, USP22, ABCA13, CDNF, HTRA2, TMED1, NECAB2, NOTO, RPL22L1, SLC25A24, METTL5, FAM193B, NPS, DMAC1, TMIGD2, RIDA

Column: uxad037_suppl_supplementary_table_s1a.pdf-157-KIAA1462
Caption: the pSS group compared with the control group, which are shown in Fig. 1A, **Supplementary Table S1**  Click here for additional data file
Genes (28): MAB21L1, PRELID3B, AFAP1L2, LINGO1, SYTL5, FCHO1, SPPL2C, ZFP91, GSPT2, TUBA3D, TRIP12, MROH7, SLC24A2, PPFIA3, LY75, NBPF4, TP53BP1, MEN1, CDH3, TBC1D10A, RAB40B, MAGEA9B, ZNF616, PTGR2, SH2B3, NDC1, TSEN34, HIRIP3

Column: uxad037_suppl_supplementary_table_s1a.pdf-158-NACA
Caption: the pSS group compared with the control group, which are shown in Fig. 1A, **Supplementary Table S1**  Click here for additional data file
Genes (25): KCTD15, ST6GAL1, ADRM1, TPGS1, INTS13, COX18, TERF2IP, CALML5, TEX30, MEAF6, MRGBP, CYTH3, BLTP1, NDUFB11, IRAK1BP1, THADA, ELMO1, FAM217B, FAM86B2, LRRC3, PSMD6, MVK, ASB6, RBM41, ALG9

Column: uxad037_suppl_supplementary_table_s1a.pdf-159-LOC389362
Caption: the pSS group compared with the control group, which are shown in Fig. 1A, **Supplementary Table S1**  Click here for additional data file
Genes (24): TMEM150A, GNA12, SLC34A2, ZXDC, MACROD1, TSFM, PNPLA4, TTC12, KRTAP4-2, C7orf57, S100Z, FTSJ1, DOCK5, PLCL1, C7orf25, SLC7A4, PRICKLE4, CATIP, RALGAPA2, AIF1L, FOXO4, CLEC9A, SLA2, SIGLEC7

Column: uxad037_suppl_supplementary_table_s1a.pdf-160-HSP90AB1
Caption: the pSS group compared with the control group, which are shown in Fig. 1A, **Supplementary Table S1**  Click here for additional data file
Genes (23): BFAR, BOD1L1, NABP1, PHACTR1, TUT4, UIMC1, FBXO30, OXA1L, CSRP2, PTN, CLTA, GPD2, SHTN1, NAA25, MRPS35, FBXL5, TRIML2, TECPR2, BET1, P2RY4, PLGLB2, MCMDC2, DYRK3

Column: uxad037_suppl_supplementary_table_s1a.pdf-161-EIF2B5
Caption: the pSS group compared with the control group, which are shown in Fig. 1A, **Supplementary Table S1**  Click here for additional data file
Genes (26): FIZ1, CEP83, UBTD2, CSTL1, CWC22, DUS3L, RBP2, RGS4, GPR137B, ZNF333, UBE2W, SRSF11, FTMT, SIRT4, NUMB, ADCY7, WSCD1, SNX15, GLT8D2, PLEK2, SYS1, PTPRK, POLR1C, LDB1, GREB1L, EFCAB14

Column: uxad037_suppl_supplementary_table_s1a.pdf-162-MAGEA3
Caption: the pSS group compared with the control group, which are shown in Fig. 1A, **Supplementary Table S1**  Click here for additional data file
Genes (31): AKNA, LYSMD1, JAK1, HELZ, GUCA1A, RHPN2, SDCBP2, MMP12, HUS1, CA8, UPP1, DPM2, RTKN2, OXT, GPALPP1, SEC13, UBXN8, MRE11, TMBIM6, WNT3, PDXDC1, PTCD3, KCND3, MARCO, ZNF613, CLCN4, PPT2, MFSD8, ALKAL2, SLC4A9, VAMP2

Column: uxad037_suppl_supplementary_table_s1a.pdf-163-PSD3
Caption: the pSS group compared with the control group, which are shown in Fig. 1A, **Supplementary Table S1**  Click here for additional data file
Genes (25): H2AC6, FKRP, SMARCD2, PLAC8L1, CNPY4, PSG7, SUCLG2, ANKRD60, IFFO1, SLC4A1, SEMA3A, CARMIL3, GHRHR, TMX1, SULT1A1, MUS81, GCSAM, TBXAS1, SETD1A, HIBCH, GPN3, PDE4C, ZNF358, MPI, CAPS

Column: uxad037_suppl_supplementary_table_s1a.pdf-164-MYOZ1
Caption: the pSS group compared with the control group, which are shown in Fig. 1A, **Supplementary Table S1**  Click here for additional data file
Genes (27): H1-2, SLC10A6, C6, AGTRAP, SND1, HDAC7, NECTIN3, MAGOHB, SMG1, CDC25C, ASPNAT, CBX1, BUD13, TIMP3, COASY, ESRRG, GH2, CSMD1, HOXC6, PSMD7, CD74, ADD1, LDAF1, HGS, TP53I13, ALDH8A1, CYP2E1

Column: uxad037_suppl_supplementary_table_s1a.pdf-165-OR4F6
Caption: the pSS group compared with the control group, which are shown in Fig. 1A, **Supplementary Table S1**  Click here for additional data file
Genes (30): MLXIP, AREG, PMM1, TTC31, HEATR1, TMEM11, DDX21, MED8, GMCL2, G6PD, WDR45, BMERB1, SPRR4, FNIP1, UBE2A, ARMCX5, HNRNPH1, PSMB1, MED19, GNB1, CRCT1, TOLLIP, PJVK, IFT56, IGSF22, SERINC5, HNRNPM, SUPT4H1, NRL, AGAP4

Column: uxad037_suppl_supplementary_table_s1a.pdf-166-HIF1AN
Caption: the pSS group compared with the control group, which are shown in Fig. 1A, **Supplementary Table S1**  Click here for additional data file
Genes (28): FCRL5, ZUP1, EEF1A2, LIN28A, SEPTIN3, IRX5, KNOP1, COPRS, MCM8, JKAMP, CASP2, FOXM1, ALDH7A1, ANKRD40CL, TRIM74, CENATAC, SPRTN, SF3B2, JDP2, ANO2, RHEX, RPP14, CLCNKB, NAT1, PIWIL4, DOCK9, BRK1, CLU

Column: uxad037_suppl_supplementary_table_s1a.pdf-167-PDE1C
Caption: the pSS group compared with the control group, which are shown in Fig. 1A, **Supplementary Table S1**  Click here for additional data file
Genes (26): SLAMF7, IZUMO4, CLASP1, TPPP, ABCD1, KCNMB3, SERF2, DDIAS, EFHC2, OR10P1, OGFRL1, PLA2G4A, BLOC1S1, SMC3, BLTP3A, SNF8, ZSWIM1, MAP3K7, KAT2B, PDE12, RCSD1, DDX43, SPTLC1, TRAPPC4, CEP19, GAS7

Column: uxad037_suppl_supplementary_table_s1a.pdf-168-LOC100130458
Caption: the pSS group compared with the control group, which are shown in Fig. 1A, **Supplementary Table S1**  Click here for additional data file
Genes (25): SNRNP40, PRP4K, AP2B1, KCNJ15, MRPL58, H2AC4, CD244, FAM120C, LAMC3, CDK4, HADH, MYLK2, NUS1, BLNK, TBX21, TMT1B, HSDL2, NATD1, TWIST2, SLC12A4, GPX4, CEP57, MTMR7, STEAP3, KANK2

Column: uxad037_suppl_supplementary_table_s1a.pdf-169-RGPD1
Caption: the pSS group compared with the control group, which are shown in Fig. 1A, **Supplementary Table S1**  Click here for additional data file
Genes (24): TUT1, AP4M1, REC114, REP15, B3GALT4, GSDMA, HTRA3, ZNF488, COMMD9, OSTF1, DYNLT2, CD1D, ARID5A, PLEKHA4, METTL2A, GGCT, OR10H2, LUC7L3, RPLP1, C1QC, DHRS2, PIP4K2A, PCLAF, HTR3A

Column: uxad037_suppl_supplementary_table_s1a.pdf-170-LOC643038
Caption: the pSS group compared with the control group, which are shown in Fig. 1A, **Supplementary Table S1**  Click here for additional data file
Genes (26): DDA1, NUDC, KRT20, B3GNT4, TPK1, XPO6, ANKS3, TTC9C, AIPL1, ZNF32, ZNF525, HERC2, WDR6, OR10A5, CD5L, GAS2L1, PLEKHH1, FCN3, SSBP1, RAP1B, USP39, SH3GLB2, NOLC1, TP53I11, ZBTB47, TAF6L

Column: uxad037_suppl_supplementary_table_s1a.pdf-171-UNC5CL
Caption: the pSS group compared with the control group, which are shown in Fig. 1A, **Supplementary Table S1**  Click here for additional data file
Genes (29): SUDS3, SFXN2, HTR6, CBS, TANC1, RUFY1, FURIN, TRPM2, OR52E6, MYO1F, ANKRD20A1, MPO, EI24, CHRDL2, DEFB128, VWF, HAGHL, SRARP, CHD6, ASRGL1, MEGF11, PDE9A, SYTL1, PER3, ZMYM4, ALDH6A1, TSPAN8, KRTAP10-5, KRTAP22-2

Column: uxad037_suppl_supplementary_table_s1a.pdf-172-C1QBP
Caption: the pSS group compared with the control group, which are shown in Fig. 1A, **Supplementary Table S1**  Click here for additional data file
Genes (23): PPAN, KCMF1, LSM1, ATP10B, RAB39B, KCNJ1, DCAF8, SARAF, ASCL5, HACE1, COPZ2, NCF4, SNRNP25, FLNA, PAPSS1, NMS, UNC119, ALDH1L1, GPR176, IRX3, ADPRM, LRTM1, POU4F3

Column: uxad037_suppl_supplementary_table_s1a.pdf-173-TRIM43
Caption: the pSS group compared with the control group, which are shown in Fig. 1A, **Supplementary Table S1**  Click here for additional data file
Genes (24): MUL1, LCAT, THEM6, ZSWIM7, FLOT2, CYLD, SUB1, SMIM15, GOSR1, IFT43, CENPF, C5orf34, NRROS, FNDC3B, SLC38A12, C15orf62, TRIM17, PXN, ADRB1, ANKRD27, NMD3, TEKTL1, ACADS, MAN1B1

Column: uxad037_suppl_supplementary_table_s1a.pdf-174-CYB5D2
Caption: the pSS group compared with the control group, which are shown in Fig. 1A, **Supplementary Table S1**  Click here for additional data file
Genes (21): UBA1, RRP7A, RNF187, ZNF524, PWWP2A, CNTRL, GPR171, TIAL1, HYAL2, GEMIN4, DCBLD2, ST13, PKIB, CPEB3, SIRPB2, KLF1, RNF19A, INVS, ZNF559, DACT1, ARHGAP25

Column: uxad037_suppl_supplementary_table_s1a.pdf-175-SPAG7
Caption: the pSS group compared with the control group, which are shown in Fig. 1A, **Supplementary Table S1**  Click here for additional data file
Genes (26): POLRMT, SETD2, ZNF449, CEMIP2, EML2, RMI1, CYTL1, LRP10, KIF21B, FCAR, ZNF483, SLC26A6, C8orf76, MRC2, HLA-DQB2, MFAP3, ASB5, CCDC57, SEC16A, ADH7, SRPX, DNAJB5, IP6K1, CHMP1A, SANBR, C2orf42

Column: uxad037_suppl_supplementary_table_s1a.pdf-176-LOC100131999
Caption: the pSS group compared with the control group, which are shown in Fig. 1A, **Supplementary Table S1**  Click here for additional data file
Genes (25): ERN1, MPHOSPH6, ASB16, TBX6, OCM2, TSACC, DKK2, ATAT1, TAS2R10, CXCR6, TNFSF13, PTPN3, TOMM20, CKAP2, UBQLN3, RASAL3, ZNF764, PRORP, PCNT, TSPYL2, NCAPG2, ATP1A1, ADM, POLR2D, CCL19

Column: uxad037_suppl_supplementary_table_s1a.pdf-177-ELK1
Caption: the pSS group compared with the control group, which are shown in Fig. 1A, **Supplementary Table S1**  Click here for additional data file
Genes (26): LY6G6C, CBR3, ZNF274, IL6R, ARHGAP5, ING2, STS, HDGF, ZC3H10, GRWD1, CDKL1, ACTN4, MBLAC1, KHDRBS3, SLC6A13, VKORC1L1, ZNF367, SACM1L, H3C6, ASB7, CHIT1, GLRX5, ARPC5L, GRB10, NME7, MAJIN

Column: uxad037_suppl_supplementary_table_s1a.pdf-178-AGXT2L1
Caption: the pSS group compared with the control group, which are shown in Fig. 1A, **Supplementary Table S1**  Click here for additional data file
Genes (22): PLAAT4, TYR, TTC9B, CBFA2T3, MOBP, ATRN, RAB2B, CDCA4, UBE2Z, FANK1, SPATA19, PADI6, OR51G1, NDUFB3, CREG2, CTSZ, NME9, MOGAT2, SLC6A16, RENBP, TMEM208, LGALS3

Column: uxad037_suppl_supplementary_table_s1a.pdf-179-WIBG
Caption: the pSS group compared with the control group, which are shown in Fig. 1A, **Supplementary Table S1**  Click here for additional data file
Genes (24): KAT5, RHBDL3, NOMO2, DKC1, GPR19, BRINP2, DNA2, C14orf93, SMIM29, MIGA2, COPS2, HNRNPUL1, ATP2B1, SLC71A1, TMEM18, CDPF1, DDO, MPHOSPH9, B3GNT6, ASIC1, PFDN6, SCRN3, B4GALNT4, CHEK2

Column: uxad037_suppl_supplementary_table_s1a.pdf-180-LOC728505
Caption: the pSS group compared with the control group, which are shown in Fig. 1A, **Supplementary Table S1**  Click here for additional data file
Genes (30): CETN1, SEC63, PARP6, WFDC1, INTS3, QSOX2, OVCH1, AAMDC, TTPAL, KHNYN, NRG1, HLA-DPB1, AIMP1, COMMD1, PNN, RNF8, METTL6, RP9, UTP11, RASL10A, B3GNT8, NRIP1, USP40, JHY, EDNRB, PRKCD, OSER1, BCAS1, PRPF18, ANKRD30B

Column: uxad037_suppl_supplementary_table_s1a.pdf-181-TMEM67
Caption: the pSS group compared with the control group, which are shown in Fig. 1A, **Supplementary Table S1**  Click here for additional data file
Genes (26): ZNF573, TPPP3, ASS1, SRSF6, PPT1, NAP1L1, LRRC20, CD3E, ITGA10, PARP15, COMMD9, TP53BP2, ANKRD7, KPNA1, ALAS1, TFCP2, SLC30A3, ZNF229, PKP3, ADAMTS18, IFI27L1, ACER3, ZFP3, GADD45GIP1, CILP2, C17orf67

Column: uxad037_suppl_supplementary_table_s1a.pdf-182-MTMR1
Caption: the pSS group compared with the control group, which are shown in Fig. 1A, **Supplementary Table S1**  Click here for additional data file
Genes (24): CHRNB4, ZBTB34, PIGH, ABCA5, FAM3B, OR2AG1, GLB1L, PRRG4, UNC50, LAX1, PPA2, PHGDH, PNPLA8, ADAT2, PTPA, OR10G2, FRZB, CDHR1, DGKZ, RICTOR, CDH17, KIR3DL3, CARD11, CISD3

Column: uxad037_suppl_supplementary_table_s1a.pdf-183-GYLTL1B
Caption: the pSS group compared with the control group, which are shown in Fig. 1A, **Supplementary Table S1**  Click here for additional data file
Genes (23): ZC3H8, CNIH2, RGPD4, TNFRSF1B, NAALADL1, GSTT1, ARSJ, ONECUT1, GDPD3, MON1A, LCE1F, LRIF1, ZNF79, GAL3ST4, SEPTIN1, CCL1, SPATA45, PLPPR2, STX1A, SLC61A1, MANBA, PDPK1, PVALB

Column: uxad037_suppl_supplementary_table_s1a.pdf-184-LOC648987
Caption: the pSS group compared with the control group, which are shown in Fig. 1A, **Supplementary Table S1**  Click here for additional data file
Genes (26): APOA5, ZBTB7A, ZNF585A, MPEG1, PLK1, PPID, AXDND1, FAM174A, ARID5B, SYTL3, NT5C2, TIPE3, ZBTB44, MYCL, SF3A3, XKR5, ARL6IP4, NR3C1, FZD7, ZNF462, MSH6, TNFRSF17, CXCL17, DKK1, TPCN1, TBX15

Column: uxad037_suppl_supplementary_table_s1a.pdf-185-MORC4
Caption: the pSS group compared with the control group, which are shown in Fig. 1A, **Supplementary Table S1**  Click here for additional data file
Genes (29): CELF2, VAX1, ZFAND5, CCDC126, ATP2A3, CCL3, TBC1D26, ARHGEF10L, TBC1D9, TBC1D4, PITPNB, ZMAT3, TSPY3, GK5, RPL37, GPR22, NDUFAF1, SLC2A4, CDK18, PRND, CCNB1IP1, SLC22A1, DHCR7, MOSPD3, LCN9, USB1, HIVEP3, METTL3, CCK

Column: uxad037_suppl_supplementary_table_s1a.pdf-186-LOC642343
Caption: the pSS group compared with the control group, which are shown in Fig. 1A, **Supplementary Table S1**  Click here for additional data file
Genes (27): KRT79, MPPED1, CFD, THAP1, IMMP2L, PCDHGA1, LIF, CFAP44, DAZAP2, GPR183, ANO4, ARL2, ATXN1L, NFATC1, PKD2L2, ARPC3, REXO4, DGCR6, ARHGEF9, GRPR, AKR1C3, NBAS, APOL3, TFB2M, ZBTB1, PDK3, TMEM41A

Column: uxad037_suppl_supplementary_table_s1a.pdf-187-LOC100128191
Caption: the pSS group compared with the control group, which are shown in Fig. 1A, **Supplementary Table S1**  Click here for additional data file
Genes (26): BCL2L1, RERGL, RACK1, ANO9, NXT2, COX7A2L, GALT, GRM3, AADACL3, NKX2-6, TENT4B, VN1R5, VTI1B, ECHDC1, RSPO2, SNPH, NOB1, GRAMD2B, OR56A4, STYXL1, PPP6R3, BCL9L, MRPL40, AK5, NPPA, FAM53B

Column: uxad037_suppl_supplementary_table_s1a.pdf-188-MYO15B
Caption: the pSS group compared with the control group, which are shown in Fig. 1A, **Supplementary Table S1**  Click here for additional data file
Genes (29): DHX29, SECISBP2L, FOXG1, DMWD, TNFRSF9, CNTNAP2, PRKCE, TCEA3, H2BC15, TARS3, PIAS3, MED27, LY96, PCYT2, PABPC1, HMGN4, CERCAM, HEPACAM2, JCHAIN, ZNF346, CXCL3, INO80B, MUC3B, EXOSC6, PON2, STK4, SUPT6H, BEND4, RHBDD2

Column: uxad037_suppl_supplementary_table_s1a.pdf-189-LOC100130469
Caption: the pSS group compared with the control group, which are shown in Fig. 1A, **Supplementary Table S1**  Click here for additional data file
Genes (22): GGT7, EMP3, EFCAB6, LMO4, ITLN2, CRLF3, ASCC1, CDC50B, JUN, LEMD2, EIF4E, EP400, ACBD4, ATP5ME, RANGRF, PTH, SH3BGRL3, OR9A4, PITPNM2, MED1, GAR1, DMTF1

Column: uxad037_suppl_supplementary_table_s1a.pdf-190-CDH4
Caption: the pSS group compared with the control group, which are shown in Fig. 1A, **Supplementary Table S1**  Click here for additional data file
Genes (25): NMNAT2, OXSM, TADA2B, PDCD2L, CHD1L, TRAPPC3, CLEC18C, GSTT4, FXR1, NUAK1, RBM14, L3MBTL2, NUP214, MMGT1, ELP2, UBE2D3, PHOX2B, CES2, THG1L, TP53RK, AHNAK, SSTR1, SLC49A3, TNFAIP1, DCP1A

Column: uxad037_suppl_supplementary_table_s1a.pdf-191-LOC402634
Caption: the pSS group compared with the control group, which are shown in Fig. 1A, **Supplementary Table S1**  Click here for additional data file
Genes (22): HNRNPUL2, SLC2A10, NEMF, DAP, PCSK6, SH2D3C, CAGE1, MAPK8IP1, APOBEC3B, POLR1G, NCAPD3, CYP11A1, CNTNAP3, POLR2G, KCNJ6, AGTPBP1, PLA2G4C, C1orf226, BBX, NUP88, TCF7L1, TAS1R2

Column: uxad037_suppl_supplementary_table_s1a.pdf-192-TM2D2
Caption: the pSS group compared with the control group, which are shown in Fig. 1A, **Supplementary Table S1**  Click here for additional data file
Genes (25): E2F5, FAM180A, RPH3A, FAM20A, CHD2, FILIP1, TATDN1, NDUFS6, TRIM55, IRX2, DKK4, TRAPPC2, KLK1, MVB12A, RPS27A, CST4, NFRKB, TMEM25, NUTM2A, ZNF609, TBC1D1, TUSC1, RADX, ADAM28, ENTPD2

Column: uxad037_suppl_supplementary_table_s1a.pdf-194-LASS6
Caption: the pSS group compared with the control group, which are shown in Fig. 1A, **Supplementary Table S1**  Click here for additional data file
Genes (23): ORM1, PCCB, RNF146, SPN, TTC39B, SLFN12L, TRAF3IP2, FASTKD1, ATP1B2, SERPINB1, FBP2, RGS21, SRSF8, BSG, BARHL1, LMOD3, GSE1, MED16, KIAA2013, PPM1K, SCTR, DMRTB1, SDHAF3

Column: uxad037_suppl_supplementary_table_s1a.pdf-195-LCP2
Caption: the pSS group compared with the control group, which are shown in Fig. 1A, **Supplementary Table S1**  Click here for additional data file
Genes (29): RPS7, MAU2, CDKL4, ESS2, LHFPL1, HSF2, CAMLG, ASTL, CHAMP1, OGFR, FEZF2, THOC6, GARIN3, PEX6, RPL32, RAB11A, QTMAN, TGM2, SMAD6, PIF1, ZNF264, RP2, GSTM2, PAFAH1B2, RPLP0, ABLIM2, LHX6, MRPL53, SLC16A6

Column: uxad037_suppl_supplementary_table_s1a.pdf-196-C5orf5
Caption: the pSS group compared with the control group, which are shown in Fig. 1A, **Supplementary Table S1**  Click here for additional data file
Genes (33): AGBL2, WHR1, ENDOG, ATP6AP1, NIFK, TMEM144, ANKRA2, PHF14, WASHC4, BUD23, ZSWIM3, ACADM, CALB2, TMEM234, NFIL3, JMJD6, RPS15A, CIMAP1D, NCAPH2, KCNK9, LBR, GEN1, CCDC47, SPINK5, GLUD1, TBKBP1, GP5, OR2T8, ZNF674, C1orf198, FICD, CIAO1, FBXW10

Column: uxad037_suppl_supplementary_table_s1a.pdf-197-FLJ10120
Caption: the pSS group compared with the control group, which are shown in Fig. 1A, **Supplementary Table S1**  Click here for additional data file
Genes (28): FAM3A, FAM178B, LYSET, DEFB104A, FAM89B, PBLD, SAXO1, PAQR7, TUBGCP5, PDCD7, TBC1D3C, ATOSB, JAKMIP1, C1orf56, KDF1, PLAT, TDRD6, COXFA4L2, DHDH, ABTB2, TREML1, KRT33A, RARA, PROKR2, NEK6, ZNF121, DDIT4L, SUMO3

Column: uxad037_suppl_supplementary_table_s1a.pdf-198-LOC645732
Caption: the pSS group compared with the control group, which are shown in Fig. 1A, **Supplementary Table S1**  Click here for additional data file
Genes (25): MCCD1, GRIN2A, HSF1, FASTKD3, PCCA, TTC1, PLSCR4, HUS1B, SKIC2, SLC25A13, JAML, UACA, SNX8, MPV17, ALKAL1, LRP2, NHLRC3, ATM, LTN1, SCAND3, DCUN1D1, TRAPPC13, THOC3, ACOT2, SOX21

Column: uxad037_suppl_supplementary_table_s1a.pdf-199-S1PR3
Caption: the pSS group compared with the control group, which are shown in Fig. 1A, **Supplementary Table S1**  Click here for additional data file
Genes (27): LOXL4, ACCS, XAGE1B, WASHC2C, MAP3K15, GPR85, HBZ, RHOU, PTPRC, GRSF1, ALG1, DAXX, XKRX, KHSRP, API5, CTDSPL, CNTN5, PGF, LMO1, TRIP13, RBM7, SLC35B2, CRACR2B, ANKRD49, CCL4L2, WBP11, TCAF1

Column: uxad037_suppl_supplementary_table_s1a.pdf-200-OR52N2
Caption: the pSS group compared with the control group, which are shown in Fig. 1A, **Supplementary Table S1**  Click here for additional data file
Genes (24): PPIAL4A, MCOLN1, OR51A4, GSTM3, MRPL1, PLEKHG6, TMCO6, GNG11, CFAP43, PIH1D1, PYDC2, SHCBP1, LRRC41, SFPQ, NR2C1, CMAS, SOCS5, COXFA4, GRPEL2, IFT52, CDHR5, DNPH1, GAREM2, SARS2

Column: uxad037_suppl_supplementary_table_s1a.pdf-201-SCARNA9L
Caption: the pSS group compared with the control group, which are shown in Fig. 1A, **Supplementary Table S1**  Click here for additional data file
Genes (21): ACTR8, ANAPC11, PLK4, MASP2, PPIH, WDR1, KCNG1, MYO1G, HLA-DOA, FAHD2A, DNAJC5B, RAB33B, FPGT, ELOB, C11orf68, LRRC37A, BAG2, SHF, MESD, SDHD, RSBN1

Column: uxad037_suppl_supplementary_table_s1a.pdf-202-LOC390811
Caption: the pSS group compared with the control group, which are shown in Fig. 1A, **Supplementary Table S1**  Click here for additional data file
Genes (28): SLC6A11, NISCH, MRPS31, FBXO21, MOCOS, DENND2D, SNX27, NECTIN2, GNB2, KCNA3, CCL28, SPINT4, GON7, GAP43, OR4C15, ARTN, MRPL54, YIPF2, TMEM106A, EFHD1, FEZ2, AGFG2, ECHDC2, NCBP3, WIPF3, TBCB, PRMT7, AKIRIN1

Column: uxad037_suppl_supplementary_table_s1a.pdf-203-MRPL3
Caption: the pSS group compared with the control group, which are shown in Fig. 1A, **Supplementary Table S1**  Click here for additional data file
Genes (22): C3orf22, CD1E, LRRC8B, GAGE12C, NOL8, DRC9, GSC, FUT6, ALX1, CTRB1, MYH4, C16orf54, GPRASP3, ZNF681, SLC16A11, PGAP1, MPC1, TUBB1, CALHM3, TBCA, SKP1, ERCC3

Column: uxad037_suppl_supplementary_table_s1a.pdf-204-CART1
Caption: the pSS group compared with the control group, which are shown in Fig. 1A, **Supplementary Table S1**  Click here for additional data file
Genes (23): MAN2A1, HPD, MED12, SERPINB4, STXBP4, LIME1, KRTAP4-12, OMA1, DOCK3, GGT1, VPS4A, GPN2, GLYATL1, FDFT1, CYP2D6, BPIFB1, PTHLH, PLCE1, UBE2D2, TEKT2, INPP4A, ZSCAN29, PUM2

Column: uxad037_suppl_supplementary_table_s1a.pdf-205-RAP1GAP
Caption: the pSS group compared with the control group, which are shown in Fig. 1A, **Supplementary Table S1**  Click here for additional data file
Genes (23): HLA-DMB, ADPGK, STXBP6, ESRP2, OR8K5, FGFBP2, SLC18A2, POLR2F, LACTB2, BBIP1, TMEM59L, RALGPS2, HSCB, ODC1, NBL1, DCAF7, DCAF10, EFHB, MMUT, ZNF718, LRRC10, TGFBR3, VAMP7

Column: uxad037_suppl_supplementary_table_s1a.pdf-206-LOC649452
Caption: the pSS group compared with the control group, which are shown in Fig. 1A, **Supplementary Table S1**  Click here for additional data file
Genes (25): PRDX6, OR6N2, TEK, TRIM36, PLAGL1, TOR1AIP1, OR2H2, IGF2, PRDX3, FAM209B, NUP35, SYCP2, ZNF675, SH3RF3, SEL1L3, BARD1, SUGT1, TMEM169, TMEM200B, DNAAF1, MYO3A, DPF1, ADRA1A, BAIAP2, ATMIN

Column: uxad037_suppl_supplementary_table_s1a.pdf-207-OR52D1
Caption: the pSS group compared with the control group, which are shown in Fig. 1A, **Supplementary Table S1**  Click here for additional data file
Genes (23): CAMK2D, CSF3R, CDKN1B, PDHX, SEH1L, BMP2K, AIMP2, ENPEP, GABARAPL2, DDX25, SCN7A, GUCA2B, KIR2DS4, ZNF205, PIGL, CCDC8, FBXO8, BTF3, FBXO42, ZC3H3, RPL26L1, MYCBP2, VEGFA

Column: uxad037_suppl_supplementary_table_s1a.pdf-208-LOC652065
Caption: the pSS group compared with the control group, which are shown in Fig. 1A, **Supplementary Table S1**  Click here for additional data file
Genes (25): DDX3Y, B3GNT9, POLR2L, SET, AHCTF1, KRT5, VCY1B, NUP43, CAV3, P4HTM, COA1, SHISA3, ACADVL, RABGGTB, COG1, TIFA, CAPZB, UBQLN2, SMAD3, NPAP1, TRAF2, WARS2, SNAPC1, MTFMT, KIR3DS1

Column: uxad037_suppl_supplementary_table_s1a.pdf-209-ZC3H11B
Caption: the pSS group compared with the control group, which are shown in Fig. 1A, **Supplementary Table S1**  Click here for additional data file
Genes (26): CEP95, PAF1, ODF2L, GALNT7, GPD1, SPINDOC, P2RY13, NCOA1, CHAC1, OR7G3, SNTG2, ADGRF4, ANKH, DMD, SNED1, BEX4, MTERF1, HPCAL4, G0S2, H3-3A, MAP1B, SPRY2, VPS29, PIGK, GRB7, LRRC47

Column: uxad037_suppl_supplementary_table_s1a.pdf-210-FBXO7
Caption: the pSS group compared with the control group, which are shown in Fig. 1A, **Supplementary Table S1**  Click here for additional data file
Genes (25): PABPC1L, DNAJB4, SLC39A14, HDAC9, ZYG11A, CIAO2A, HNF1A, EFNB2, TFB1M, RPS18, IBTK, RHOXF2B, CARD10, CR1L, DAZAP1, P2RX2, SH3KBP1, GJC1, DUSP18, GLB1L3, S100A12, RPL12, GOLT1B, LYAR, TNFRSF4

Column: uxad037_suppl_supplementary_table_s1a.pdf-211-CDC42BPG
Caption: the pSS group compared with the control group, which are shown in Fig. 1A, **Supplementary Table S1**  Click here for additional data file
Genes (25): BICRA, CAMKMT, ZBED8, USP37, WFDC6, RPS12, PLA2G10, GMPR, ARHGDIB, ASPHD2, WWP2, AMD1, DNAJB13, EMSY, ZNF394, RGS14, MRPS23, ALPK2, CLPTM1, NEURL1B, SMYD5, PCMTD2, ATP11B, MAX, CNIH1

Column: uxad037_suppl_supplementary_table_s1a.pdf-212-LOC151457
Caption: the pSS group compared with the control group, which are shown in Fig. 1A, **Supplementary Table S1**  Click here for additional data file
Genes (27): CLDN24, OR2AG2, PRSS8, NDUFC1, LMBR1L, ATG4A, IL2RG, UBLCP1, CST9, DYM, MSS51, KLHDC2, NME4, SFTPA2, EML4, ITGA6, BOLA2B, TMEM92, TAOK1, SLC35G1, LIN28B, MEIG1, CDC23, DND1, APOO, KCNE5, MPG

Column: uxad037_suppl_supplementary_table_s1a.pdf-213-AFARP1
Caption: the pSS group compared with the control group, which are shown in Fig. 1A, **Supplementary Table S1**  Click here for additional data file
Genes (24): RAB43, BRF2, RXFP4, AKR1B15, LAMTOR3, NUP93, CR2, NUMBL, RFX7, CALM1, KIF7, TSPEAR, ADAM19, IL17B, OLAH, NXPH1, UBR1, EFTUD2, IDH3G, CSF2RB, NWD1, TNPO1, RHEB, RBM15
